Paper: PMC6196588
Source: Rummagene, which extracts columns of genes from supplementary tables. Genes are given as human symbols even where the study used another organism, and not in the table's order.

Column: or-40-06-3199.nxml--mRNA
Caption: 4 downregulated miRNAs; Table II and 34 mRNAs (25 upregulated and 9 downregulated mRNAs; **Table III**)  Differentially expressed mRNA in the competing endogenous RNA network of lung adenocarcinomaHOXC13SALL1HOXA10NPTX1PSAT1ELAVL2PBKCCNE1CEP55SLC7A11CCNB1RETCOL1A1E2F7CLSPNTBX18KCNQ5KIF23CBX2CDC25ACHEK1MCM4COL5A2PFKPMIXL1PROK2SLC1A1OSCARBDNFTGFBR3SELERS1TMEM100SERTM1
Genes (34): CCNB1 PSAT1 RET SLC1A1 PBK NPTX1 TBX18 SALL1 CCNE1 HOXC13 MCM4 TMEM100 HOXA10 CDC25A CHEK1 MIXL1 KIF23 COL1A1 RS1 KCNQ5 CLSPN TGFBR3 BDNF SERTM1 CBX2 SLC7A11 CEP55 COL5A2 ELAVL2 SELE PFKP PROK2 E2F7 OSCAR
